Paper: PMC10315652
Gene lists read by software from the paper's tables and supplementary files (Rummagene). Names were converted to human gene symbols, whatever the organism studied; row order is not kept.

Column: fonc-13-1192128.pdf-0-Targets
Genes (5): AXL, NT5E, CD276, MET, EGFR
